Paper: PMC7804189
Gene lists read by software from the paper's tables and supplementary files (Rummagene). Names were converted to human gene symbols, whatever the organism studied; row order is not kept.

Column: 41598_2020_Article_80374.nxml--Gene
Caption: component and MDD, we observed a nominal significant p value for 280 out of **3**  39 oDEGs showing a significant association between MDD and GReX componentoDEGsMX1TNFRSF10BRABEPKSDK1IRF7RBM6ZNF584EPORSCO2SGSHTSGA10XAB2ZNF514PSMA4PLCH2TMEM97CYP2D6AHSA2ATPAF2ODF3BZNF132BLMEPS15L1TMEM121UAP1L1PEX5DNAJC18IGSF8ZNF354AGFRA2SLIT1ZNF83MAN1A1CTNNA1ANXA6HOXA4DNASE2KIR2DL4TERF2
Genes (38): ANXA6 ATPAF2 BLM CIMAP1B CTNNA1 CYP2D6 DNAJC18 DNASE2 EPOR EPS15L1 GFRA2 HOXA4 IGSF8 IRF7 KIR2DL4 MAN1A1 MX1 PEX5 PLCH2 PSMA4 RABEPK RBM6 SCO2 SDK1 SGSH SLIT1 TERF2 TMEM121 TMEM97 TNFRSF10B TSGA10 UAP1L1 XAB2 ZNF132 ZNF354A ZNF514 ZNF584 ZNF83

Column: 41598_2020_80374_MOESM2_ESM.docx-0-Gene
Caption: PrediXcan estimates GReX using eQTL SNPs from the GTEx dataset (https://www.gtexportal.org/home/) mapping within ± **1**  Supplementary Information
Genes (30): ADAR BRD7 CD320 CROCC DCAF16 H6PD IFIT1 IRF7 ISG15 KIAA1958 MAFK MCM9 MSR1 MX1 NXT1 OAS1 PPM1J QRICH1 RABEPK RBM6 SAAL1 SDK1 SH3BP5 SLC2A5 SLC66A2 SNRNP40 TNFRSF10B TRAT1 TRIM35 XCL2
